Paper: PMC8881532
Gene lists read by software from the paper's tables and supplementary files (Rummagene). Names were converted to human gene symbols, whatever the organism studied; row order is not kept.

Column: 43141_2022_Article_320.nxml--Gene
Caption: tool was used to design the specific primers of the candidate genes (http://bioinfo.ut.ee/primer3-0.4.0/) (Table **1**)  List of primers usedAMHPLA2G3CASP3PCNALHCGRGAPDH18SACTB
Genes (7): ACTB AMH CASP3 GAPDH LHCGR PCNA PLA2G3
